Paper: PMC4830998
Gene lists read by software from the paper's tables and supplementary files (Rummagene). Names were converted to human gene symbols, whatever the organism studied; row order is not kept.

Column: srep24430.nxml--Gene
Caption: and data were normalized to glyceraldehyde-3-phosphate dehydrogenase (GAPDH). The qRT-PCR primers were shown in **Table 2**  The primer nucleotide sequences and annealing temperatures of quantitative real time PCRGAPDHBRCA1TP53RPA1DDB1TCEA1NHEJ1
Genes (7): GAPDH NHEJ1 TP53 TCEA1 RPA1 BRCA1 DDB1
